Paper: PMC2745176
Gene lists read by software from the paper's tables and supplementary files (Rummagene). Names were converted to human gene symbols, whatever the organism studied; row order is not kept.

Column: v1.xml-Table_3-Nearest_Gene_Candidate_Gene
Genes (5): CBS, CPS1, MTHFR, NOX4, DPEP1
